Source: Rummagene, which extracts columns of genes from supplementary tables. Genes are given as human symbols even where the study used another organism, and not in the table's order.

Genes (5): COX4I1, HSPD1, TOMM20, DHFR2, LMNB1
Column: mmc3.docx-4-Protein_name

Paper: PMC10884974
